Source: Rummagene, which extracts columns of genes from supplementary tables. Genes are given as human symbols even where the study used another organism, and not in the table's order.

Genes (5): GATA2, MYC, KLF5, TFAP2C, GATA3
Column: develop-151-202778-s1.pdf-5-DESeq2_analysis

Genes (12): GATA2, POU5F1, TBX3, TP63, GCM1, NANOG, TFAP2C, TEAD4, HAND1, KLF5, SOX2, GATA3
Column: develop-151-202778-s1.pdf-7-Antibody

Genes (413): INO80D, RCE1, CTTNBP2NL, OXT, GDPD2, ZNF534, TUBGCP3, SNUPN, HIPK3, MAP3K1, DGCR8, RYK, LPAR2, PET117, ZNF268, HBA2, NNT, KAT7, CDA, AGPAT2, GPCPD1, LPGAT1, NBR1, RMI2, OVOL2, GEN1, ARGFX, FAM151A, PPP1R3B, FAM169A, TLCD4, PLPP2, DYRK4, ZNF525, PGM1, LDAF1, COQ2, SLC5A5, TRIM2, CCNA1, FKBP11, NFYA, MT1E, PHOSPHO1, FBXO46, ZNF33A, ABHD12B, MAEL, MAG, OCLN, ETNPPL, ZNF551, ZNF800, FOXO1, RMC1, ZNF561, GAS6, VMO1, NEIL2, TBCD, PDPN, MYSM1, ALG11, GALT, PEX39, ACOT8, FAM117B, EPHX3, HS6ST1, PTPRS, PABIR3, ZNF266, ACTMAP, NR1D2, PPARGC1B, ZNF227, MX1, RAD54L, ZNF703, ERLIN2, TRPV3, MRNIP, KLHL18, TAF5L, MARK2, DZIP3, METTL2B, DNPEP, AFF1, BAMBI, CBL, CCDC112, SENP1, TCEAL4, C1QTNF9, SOAT2, GAL, C1orf74, TARS2, PAK1, OXLD1, NRIP3, LPIN2, PNRC1, RNF141, PYGB, ZNF684, DENND1C, CAMTA1, TTC31, CAVIN1, ZFYVE19, ZNF256, ERCC1, FLCN, TOP3A, NEK4, CCIN, EIF4ENIF1, ADCK2, NMU, SLC35E4, PAPOLG, ST3GAL1, NANOGNB, ADCK1, ENDOV, PBX3, TUBA3C, SRBD1, SART1, GPN2, ZGRF1, DDX43, PTGES, MZT2B, NCOA5, ATG7, TMC7, SERAC1, THG1L, WDR70, CDK5RAP2, PEX1, PLEKHA5, ZNF562, TADA2A, CCDC163, EEIG2, GDPD1, ZNF568, RASGEF1A, EIF4EBP3, ATG9A, EARS2, RETREG2, FANCE, CDPF1, ZNF729, PLAUR, TUBA3D, DMXL1, DCBLD1, ALDH2, ITLN2, THADA, TIMP4, CFLAR, POLRMT, PSMG4, ATP9B, GPR27, CGN, OOEP, GRB7, GCA, C6orf120, PLPP1, ZCCHC4, LSR, ZNF7, LAYN, ZNF160, ZNF649, ID1, STX16, BAK1, MSN, PMAIP1, ZNF134, PRAME, RNFT2, NDN, ISY1, MAP1LC3B2, POLA2, TRIM8, HLA-F, MIPEP, ZC3HAV1, ATP6V0D2, HSPB3, ZNF560, MTMR9, CSNK2B, SPR, TNNC2, GPD2, CKLF, ABCB8, OLAH, ARFGAP3, FERMT2, CCL5, TRAIP, PEX12, NBAS, RAB35, E2F2, CFAP251, PLAAT5, HLTF, EME1, BBS7, RANBP3, TIMM29, RELCH, ATG9B, H2BC13, ZBED8L, ZNF280A, PRDM2, ZDHHC9, FBXL20, TM4SF5, RTP3, HOXB7, ELL2, SCAF8, SMCO4, VTI1B, HINT2, PTBP2, ATG14, ATG2A, TACO1, ZMAT3, ESRRB, TMEM134, RNF145, TSPAN14, USP43, BMPR1A, GCFC2, SRRM2, HDGFL1, RPL10L, PIAS4, HDGFL3, HPS5, CD52, HNF4A, MAGEB1, C1orf50, RBP7, HBA1, DUSP16, SLC35A5, TSPYL5, BRD3, PNPO, BAIAP2L2, YBX3, ASTE1, SNX7, SCAMP1, MAP7D3, RNF135, NFKB2, HHLA2, NOL7, ZNF614, PCGF5, NADK2, KDM3B, PLCB3, LARP6, HAVCR2, ANKZF1, FOXR1, FICD, SORBS1, RPL17, PPP1R15A, MTBP, FBXL15, UPF1, PYY, FA2H, ALX1, EID3, CAPN1, UCP2, WDR83, H1-0, CSAD, COQ7, USF2, STEAP1, DCAF4L1, PPCDC, MKS1, SERPINB6, NAGA, RRP8, SUSD2, SUSD3, NLRP12, SENP8, C22orf39, TNPO2, ZNF487, ZBTB43, PLLP, RAB12, B9D1, DPPA5, RNF44, UHMK1, YIPF4, ATP13A2, PHB2, MT1H, TMEM51, ZNF136, H4C9, PANX1, HHLA1, DEPTOR, ZNF302, GKAP1, TMEM37, SAC3D1, SESN1, ANKS1A, ARHGEF26, CHST2, PPTC7, FBXO6, DHRS3, CREB1, MIA3, RCOR3, GOLGA3, TMEM243, SLC8B1, ARFGEF2, C5orf34, ULK1, ST3GAL6, RNF170, STRADB, KIFAP3, MT1X, CAMP, H3C2, DDT, SATB2, SHPK, DHRS7, H3C11, JDP2, XYLT2, TASOR, SH3RF1, ATF3, CCN2, IQGAP3, CREBL2, HSPB1, TOM1L1, SPESP1, RHOB, MPC1L, CLSTN1, B3GNT7, NUDT19, CCDC85B, CCPG1, DLG3, SPRED2, PLCXD1, FGF13, EIF5A2, CYP26A1, SLC7A3, EFHD2, ITM2C, TFDP2, TRMT1L, KIF9, ST6GALNAC1, FNBP1, NANOG, TSR3, NPTX1, ZNF728, VOPP1, PKIG, UBASH3B, RUFY2, ETV3, HAUS4
Column: develop-151-202778-TableS2.xlsx-Day_5_only-Gene_Symbol

Genes (257): SEPTIN8, TRMT2A, USE1, IGF2BP3, ASF1B, CIZ1, MSH3, PCYT2, NADSYN1, OCEL1, MRGBP, RANBP17, RNPC3, HARBI1, MDN1, ACACA, JOSD2, SORT1, GPR108, ANKRD27, ARMC7, FHL3, PABIR1, NMRK2, CHURC1, AP2A1, CENPI, WWOX, THEM4, PTDSS2, PLIN3, RALGAPA2, PLCD3, MMAB, GOLGB1, DOLPP1, DLGAP4, ZNF692, CASP8AP2, SETD6, UTRN, GAGE12J, AP1M1, PDE7A, FUT1, KIAA0586, CCDC150, RPAP2, ZNF770, FASN, FASTK, USP24, DDI2, ANKRD26, FYB2, SREBF2, LRRC28, FLYWCH2, GPR171, PIK3R3, LSS, CDKN2D, DICER1, SLC29A2, DHRS1, RSBN1L, TRAF4, BCR, RGS13, RPUSD1, C19orf25, RHOT2, SPG7, LDLR, EMILIN2, DCUN1D2, DUS1L, EEF2KMT, HOOK1, WIPF2, RASSF7, NAA16, EPM2AIP1, EDEM3, CTU2, PHC2, LAD1, RASGRP2, NUDT22, AHI1, SAPCD2, SLC35B2, CLN8, FKBP8, SCAF4, BET1L, CRYBG2, HMGN5, LMNB2, SETMAR, IL34, GALNT10, CEP83, GPX8, USP3, RAB3B, JMJD6, CHD8, PWWP2B, CYB5R3, DLG2, DGCR6, ZRSR2, SNX9, LLGL2, IFNAR1, PRKX, PRADC1, TMEM88, RFLNA, AMN1, AMMECR1, SCFD2, METAP1D, BAIAP2, SLC35E1, TRAF2, LRRC61, KMT2E, COG7, SLC25A43, ANGPT1, RIC8A, SFN, PPP3CB, SERGEF, ROGDI, TMPRSS13, SLC25A23, NFKBIB, TPRA1, AVPI1, MGLL, COL21A1, ERC1, GMPPA, SLC25A1, GPATCH8, DHX57, GLRX, BPTF, CENPO, GTPBP6, EIF4A1, FAM228B, C19orf12, EXOC4, GALM, ANKRD12, THOP1, CARS2, CEP290, CYTH2, NLE1, RBM38, ING1, SLC35C1, MVK, ZNF429, TMCO6, DEDD2, PDZD8, FBXW5, CDC42EP2, STN1, SLC19A3, TTC14, SHARPIN, HMGCL, ICAM3, SIGIRR, MPG, ARL4A, TMEM212, CDK13, MAD1L1, IPO9, BTD, RNF25, SMIM1, CEP78, RTL8C, DUSP6, MED16, NIM1K, UGGT2, IDH2, SLC9D1, MIF4GD, CIAO3, ARMC6, ACSS2, CACNB2, RNF187, LONRF1, TPK1, CTSH, FBXO11, ZFP82, UROS, MBD1, CORO1B, CAD, FDXR, DYSF, ENOSF1, ATP13A1, ECI2, CTDSP1, ITFG2, AP1B1, FARP1, KANSL3, FSTL1, ACAP2, ERVMER34-1, SCARB2, MAPK1, MBTPS1, DNAJC6, SNX12, FAM110B, OSBPL1A, PYCR1, THAP3, ABHD14A, POLR3A, CCDC200, GAGE2A, GGA1, MFAP5, CXCL14, BBS4, TRPM6, PSMD3, SCAPER, MLLT1, YJU2B, TTLL5, CELA1, GAGE13, GLCE, UBTF, GNB1L, TRMT61A, BIN1, SYNGR3
Column: develop-151-202778-TableS2.xlsx-Day_6_only-Gene_Symbol

Genes (181): AKR1B1, SKIDA1, STC2, TRIM23, GPT2, C9orf72, CAPN7, TEAD3, SP6, TREX1, TREM1, TCAF1, NEIL3, SMARCA2, ZNF286A, BTBD1, RAB11FIP2, PIGA, CEMIP2, MBOAT2, PRMT2, TP53INP1, ANXA9, SLC35A3, GULP1, FST, REV1, ZC2HC1C, BTAF1, VEZF1, SS18L1, LIG4, COCH, RHOBTB1, RAD54B, TWSG1, ABHD4, TDRD3, HERC3, PID1, INTS2, WDFY1, SPRY2, MTMR7, ITGA5, ZNF544, SERTAD2, MBNL2, NUMB, CHD2, TRPC4AP, TMEM171, FAM89A, EXOC8, PON2, KPNA1, DECR1, FOSL1, KRT10, CCNG2, AGTPBP1, SOX13, ST7, HIGD1C, PGC, PRKCH, RTKN2, HAS3, JOSD1, AJUBA, TUT7, CASD1, RHOT1, RRM2B, IRF2BPL, GSK3B, DHRSX, PGF, C2orf42, BTG2, ZNF431, DLG5, C10orf88, PLEK2, IFI6, EXD2, ARG2, NCBP3, HERC5, MINPP1, GSTM3, GSTT1, PALS1, GAGE2D, FHIP1B, JAM3, SLC29A3, POFUT4, ZNF682, ADAMTS1, BACH1, TINAGL1, MTMR10, SNRNP48, CD276, GNA12, KIAA1586, METTL25B, CPOX, ALDH18A1, KLHL42, FUT4, SDC1, APOA2, ATP2B4, APOC3, ZNF292, ZNF317, BSDC1, PHACTR4, PLEKHA6, PMM1, BAZ2A, AASS, KLF10, C5orf24, SOHLH2, SMAD4, FZD6, SERTAD4, FBXO33, UTP14C, GORAB, MAPK8, SVIP, DHX40, RICTOR, ZNF655, NAB1, CMTR2, RB1, MED1, NPFFR2, LYSMD3, FRS2, PIK3C3, CCDC97, RAP2A, ERMP1, C12orf75, CENPV, H4C8, ARL6, OSBPL2, TNNC1, TUT4, GALNT7, PHKG2, SEC24A, FBXO30, PHTF1, RAB8B, DRC8, OPTN, PSTK, TP63, HECA, B2M, KIF14, H2AC1, DYRK1A, JMJD1C, PHF10, MARVELD3, OTUD1, SNX10, ZNF440, SETD7, HSPB8, ZNRF1, PIP5K1A
Column: develop-151-202778-TableS2.xlsx-Day_7_only-Gene_Symbol

Genes (326): PRPSAP1, CDK16, SRD5A3, GRTP1, SWSAP1, MAGEF1, REX1BD, NSD2, LYPD6B, CISD3, RNF126, MAD2L2, METTL15, CLDN10, TBC1D1, LPCAT4, ARHGDIA, EFNA4, ANTKMT, ISCA2, NCAPH2, PPDPF, PPM1D, MPC2, SNAPC3, MGST2, CMC1, PRNP, VCL, TAOK3, REEP4, UBE2Z, KIFBP, TBCC, SNRNP70, DUSP23, POC1A, ZNF511, HNRNPUL1, NDUFAF8, GALNT6, EMG1, ELAVL1, CLPB, BATF3, RNF216, TRIP11, SMIM19, COQ9, CAMKMT, RBM41, MED29, MRPL12, CDC25C, DTNB, A4GALT, COBL, HEMK2, DESI1, NPIPB4, USP36, ANXA11, CITED4, CYBC1, MPLKIP, CCS, ALPL, HECTD3, ATAD3B, MIDN, ZNF75A, OSBPL6, ADA, CYREN, RUFY1, CFD, TMEM141, ATL3, TP53RK, R3HCC1, YJU2, TEX264, RNF125, TYW5, CENPM, PXMP4, XPA, SAFB, P2RY6, RP9, PAGE2B, RITA1, ANKRD54, RAB1B, TUBGCP4, SHKBP1, RAB15, SLC6A19, PMP22, SLX9, GON4L, LEPROT, EFHD1, SFT2D2, SAYSD1, SETD9, MPI, COQ4, SLC27A4, TUBB4A, PCSK7, DGCR6L, AP3D1, FN3KRP, CHCHD10, MUL1, HDDC3, APOE, THAP7, GCAT, UBE2S, KRI1, ACE2, WDR25, ATPAF1, SMIM8, GPATCH2, MT1G, PTCD2, TTLL12, PEX16, ADAT1, DOLK, MAPK3, TMEM45B, OXNAD1, SIRT7, THOC3, MRPL23, WDR11, SLC48A1, CEP63, METTL23, MVB12A, ATP11A, CLN6, ZSCAN16, ALDH3A2, TOMM40, PRR5, ZNF22, MBOAT1, SUGP1, GNB2, LINS1, NDUFA7, MCOLN1, HTRA2, ASB8, EPS15L1, LONP1, TCF25, RNPEP, MTG2, UACA, ZNF724, RNF214, KMT2C, SLC35B4, ZNF101, RAB11B, TMEM109, NSD1, INAVA, RNASEH2C, GCHFR, PFKL, RBFA, TRPT1, NRG4, RPUSD2, CHID1, DUS3L, WDR41, ATAD5, ESRP2, PUSL1, PGLS, INAFM2, SPPL3, NUCB1, DNPH1, MCAT, RMDN3, UBE2E2, GARIN5A, SLC39A11, COPS7B, PEMT, CYP2S1, MCRIP2, N4BP2, CHAF1A, SURF2, PSRC1, SLC15A4, ZMYND19, AAMDC, BAX, CXorf65, YPEL2, NIPAL1, PIN1, CHLSN, WDR73, AP3M2, EBLN2, DHODH, NOC4L, POLR3H, KCTD6, TRMT1, KIAA2013, COMTD1, MTLN, CCDC86, KMT5B, CDC25B, MAP2K2, PIF1, FAM174C, SETD2, MAGI1, C11orf24, GPR160, GALK1, PELP1, RAB20, NKAP, DUSP3, MOCS3, ZNF552, YLPM1, DECR2, TMEM115, CENPA, NUBPL, PRSS23, EXOC6, FBXL12, SETD5, ZMYM5, MARS2, SF3A2, CDC34, RNF26, FBXO34, IL10RB, MAPKAP1, AGTRAP, GNPTG, GRWD1, FSCN1, TRABD, COG4, UQCC3, TWF2, NUBP2, MBD3, UBE2J2, PGP, GIGYF2, RSAD1, CBY1, MYO1C, DDA1, PTGES2, MYBBP1A, NCLN, RRP1, G6PC3, KLRG2, YDJC, MLEC, BAP1, RNF121, REPS1, NEK6, CLTB, PLD3, ZNF397, BBLN, KDM4C, NDUFS7, RRBP1, ALPP, PWP2, QDPR, PREP, CDADC1, ABHD12, ZNF595, PACSIN2, RBCK1, MED13L, IMPDH1, TUBGCP5, RGCC, DMAP1, RTL8A, POLR1G, RPP25, UCK1, GSTZ1, TPM2, GEMIN4, AFG3L2, APP, SAFB2, NFS1, SBF2, STXBP6, PI4K2B, MAPDA, CDK2AP1, SLC25A51
Column: develop-151-202778-TableS2.xlsx-Day_5_and_6_common-Gene_Symbol

Genes (182): SCLT1, ATF7IP2, PTPA, FANCB, EPB41L3, CSKMT, FECH, PANK2, CLASP2, TENM3, C4BPB, METTL8, TSPAN15, CCSER2, FAM168B, RNF41, MAP7, FBLN1, SLC35D2, ANO10, FBXO21, SIAH2, CDX1, PUS7L, IFI27L1, TMPRSS2, ME2, CHRNB1, EIF2AK4, RAD50, DPH7, ARL3, IRX2, PITRM1, KANK4, CTDSPL, CA12, GYS1, SREK1IP1, WLS, SPRTN, HOMER1, CEP76, SPAG9, SAMD4B, GEMIN5, STAG3, INA, ZBED1, LRRC8A, GOLGA8A, ARHGAP29, RBFOX2, FAM184A, RBM19, PWWP2A, FADS1, BBS9, HSD17B7, ZC2HC1A, ATPAF2, SLPI, MTHFS, MTHFD2L, ERCC6L, E2F3, STARD4, UBE3D, GJC1, LRCH1, PCNX4, NEK7, RGS16, TAOK1, TNFRSF21, TTC3, ZDHHC17, INTS6, DCTN3, NCK2, ERP27, NPC1, DIP2B, CCDC82, ZNF644, GDPD3, CHAC1, CHML, ISYNA1, NABP2, UNK, ENTPD1, IPO8, ZFYVE16, FIGN, MKNK2, HRAS, TINCR, QPRT, BTBD3, GRAMD2B, VBP1, ITSN1, MEPCE, CTDSP2, USP47, CYB5D1, TTC7B, NUP214, NLN, FAM114A2, B9D2, ARHGAP12, GREB1L, GM2A, PRKAR1B, TYW1, WASF2, KIF21A, TADA3, ERCC8, BRI3BP, CHMP3, NADK, CHCHD6, STX18, HOOK2, RABEP1, AP1AR, MFHAS1, GAB2, FRMD4A, CDR2, KLHL2, IL32, DPF3, SLC25A28, MYLIP, WDR59, FAM135A, QTRT1, BIRC6, PHF20L1, ABHD17B, SLC39A6, TENT4A, HAPLN1, CAMK2G, PEX11A, PRTG, R3HDM4, VHL, SH3KBP1, HBE1, RASSF2, ANKRD13A, IFT74, KBTBD6, RABGGTA, MAGI3, WASF1, RAB11FIP4, EIPR1, SERPINC1, IRF3, POLR3B, STK3, TAF5, ZMYM4, HAND1, STAT1, MID1, SYNE2, TRIP6, TCF7L1, UBXN2A, CLK3, FXR2, DNAJC1, PRMT6, MAP2K4, GTPBP10
Column: develop-151-202778-TableS2.xlsx-Day_6_and_7_common-Gene_Symbol

Genes (313): C3orf52, RBM15, NXT2, TMBIM4, B4GALT4, NECTIN4, TAX1BP3, CPNE8, PLOD2, GMEB1, ZNF415, ZNF354A, ZNF676, CARMIL1, TMEM247, MDH2, SGCB, TMF1, AMFR, ERI2, CDKN2AIP, ANGEL2, KLF4, MRGPRX3, LRRC57, SNX27, HYAL4, ZNF765, TUBB, SLC40A1, POT1, ATXN7L3B, ZNF723, PRKD3, TAF8, CYB5R1, SOCS6, KLHL28, LYSMD1, TTC32, GNS, HELZ, CILK1, PIGN, EDEM1, C21orf91, ARNT, ZNF493, ZNF587B, SACK1B, SAP30, STAM2, S1PR2, TNFAIP8, ZBED5, MTOR, GIGYF1, DDX31, DRAM1, CDK7, PROCR, STK38L, PYROXD1, KLHDC2, BAG3, NCOA3, H2AJ, ZNF254, UBE2H, RAD54L2, SLC7A6, PLD2, NOCT, UCHL1, ZFX, TGFBR1, INTS9, RNFT1, TAF4B, ECHDC1, HSPBAP1, THAP9, ANKRD28, VPS33A, DNAJB4, GPX2, GPAM, TTC33, SPTY2D1, TULP3, SLC30A1, SLC12A2, DUSP5, TMBIM1, CCDC91, PNRC2, UQCC5, TXNDC15, CYP19A1, CCNE2, MIDEAS, GPATCH1, ACVR2A, BICD2, ZC3H4, PRKAA1, DDHD1, MAP4K3, UBE2D4, CCNT2, RC3H1, MTRF1L, LIPH, RHEBL1, PPM1N, FAIM, CITED2, ZNF611, CTDSPL2, ANKRD40, EP300, NUCB2, RFPL4B, USP45, WSB2, DENND2D, XPNPEP3, NIT1, AGFG1, FAM20B, KIAA0232, FGFR2, DUS4L, RCBTB1, MYNN, ZNF875, PSMD9, BUD13, PRXL2C, EIF5AL1, MLLT11, ELF2, DHX8, FRMD8, FPGT, EMC1, TFAP2A, AKAP10, RNF103, NT5DC3, PRCP, FAM241B, BLOC1S1, MUC15, TBCCD1, TFIP11, SMG5, VPS54, RIT1, ARID4A, ELF1, TULP4, IL6ST, OVOL1, TRIM35, ZBTB1, OTUD3, SEC24C, METTL6, BHLHE40, LGALS16, CLEC1A, MGA, PDE12, DCAF4L2, CLCC1, KBTBD2, STIL, SMPDL3B, ZNF473, YY1AP1, GOLIM4, STRIP2, CGA, ZNF200, UBALD2, SLAIN2, YOD1, RAD52, CCNJ, LMO4, POGZ, DHX32, ZBTB11, SETD4, RUFY3, NCAPD3, NDUFA13, SLC38A6, AURKC, ANXA1, GCM1, MAP3K4, L2HGDH, FNIP1, GLE1, GIP, CDO1, PJA2, CRCP, DDIT4, PCGF3, MIER3, APOA1, PCF11, CHMP7, EXPH5, PSMA2, RNF19B, CCSAP, ZFC3H1, RASSF3, PLS1, SLC35F6, SLC25A46, LGALS3, UBFD1, C2orf68, GOLM2, HMG20A, SIAH1, DNAJC25, GTF2A1, KIAA1217, SMN2, CBX5, PER2, AQP3, ERBB3, C1orf122, ZNF83, DAP, TMEM168, TSPO, LIN54, SHLD2, DPRX, ABHD6, MTA2, SNX11, MSL3B, DDX5, ARL15, OSGIN2, GOPC, ZNF548, TOB1, SAXO6, CDC42EP4, ARIH1, WDR76, MXD1, NAT1, H2AX, CTBP1, GABARAPL1, UBE4B, NSMCE3, H2BC9, STAT2, FHIP2A, GNPTAB, LASP1, C1orf56, UTP25, PDCD4, SAP130, ARK2N, SGK1, CPSF4, GSR, CRY1, MSANTD4, ITGA6, H2AC6, CHSY1, TRAK1, MEX3D, PTAR1, ELMO1, EPPK1, SPC24, ZNF215, FBXL3, TRIB3, UBR5, KLF3, GRHL3, CBR1, ZFP62, ATP1B1, P4HA1, ZNF451, TMEM150A, TUSC3, TRIM24, MARCHF5, KLHL24, CCNYL1, MAP3K8, GRAMD2A, CDK2, ALDH6A1
Column: develop-151-202778-TableS2.xlsx-Day_5_and_7_common-Gene_Symbol

Genes (232): HMGA1, CREBZF, HBP1, ZNF165, ZNF28, PHB1, YBX1, ZNF24, ZNF146, ZNF260, ZNF232, NFIL3, TFCP2L1, SSRP1, DMTF1, CBFB, NFE2L3, TP53, ZNF576, ZBTB35, GATAD2A, PAXBP1, ZBTB44, RFXANK, ZNF217, ZNF281, ZNF766, AEBP2, ZNF426, ID3, KLF6, CARHSP1, ZNF138, SFPQ, ZNF823, ZNF3, GATA3, SMAD5, UBP1, HIC2, ZFP42, SOX4, KHSRP, GATAD1, ZNF277, ZNF639, KLF5, ZNF791, RCOR1, ID2, ATMIN, TERF1, ZNF706, ZFP64, ZNF430, GATA6, REST, NR2F2, ZFP36L1, PURA, CEBPG, ZNF92, ZNF730, CENPT, TSC22D1, ZFP91, ZNF581, CREB3, GPBP1, THAP4, E2F8, TEAD4, ZNF680, ZNF814, SOX15, ZNF850, ZNF691, TSC22D2, MAF1, GATA2, ZNF57, ZBTB2, ATF2, AFF4, TOX4, PMS1, HSF2, AHCTF1, E2F6, ZNF586, LIN28A, FOXN2, SMARCC1, NR1H2, ZNF273, MTA3, THYN1, ZNF480, JARID2, HIF1A, ZNF257, ARID2, DLX3, CDC5L, ZNF394, MYBL2, CEBPZ, ATF4, DLX5, MYC, GRHL1, TCF7L2, ZNF93, SP3, ZNF121, LYAR, ZNF114, TFAP2C, ARID1B, THAP6, JUND, GTF3A, CREM, HMGB1, ZNF124, TFDP1, ZNF195, PREB, MLLT10, ZNF326, NFE2L2, CTCF, ZNF670, ZNF208, GABPB1, ZNF567, BLZF1, ZFP36L2, TGIF2, THAP11, ZNF267, PLSCR1, ZNF331, RBPJ, DNAJC2, SMAD2, HMGXB4, GPBP1L1, TET2, XBP1, TEAD1, NFYB, YY1, SP1, TFAM, MSX2, GABPA, NFX1, ZNF532, SMARCE1, HINFP, ZNF350, SUB1, ARID4B, MBD4, TFB1M, PBRM1, NR2F6, TBX3, ZNF664, TTF1, NFRKB, WDHD1, ZNF143, NR2C1, ELF3, NCOR1, MIS18BP1, ZNF816, LRRFIP2, SON, ZNF468, ARID1A, ZNF589, ATF6, NKRF, LRRFIP1, TERF2, CNBP, ZNF518B, NFYC, GRHL2, NFXL1, PIAS1, ZNF207, THAP5, DDIT3, ARID3A, BCLAF1, ZNF91, MAX, ATF1, PPARG, ZNF675, MIER1, NR6A1, LIN28B, ADNP2, TGIF1, ZNF44, ZNF880, ADNP, TFCP2, RREB1, CSDE1, HMGB2, ZNF566, ZBTB10, THAP1, FOXN3, ZNF600, IKZF5, ZNF622, YEATS4, ZNF761, PKNOX1, MYCN, ZFHX3, MLX, TAX1BP1, SALL4, E2F4
Column: develop-151-202778-TableS3.xlsx-TFs_expressed_in_TE-Table_S3_Detection_of_transcription_factors_expressed_in_human_TE

Genes (1634): ZNF627, ZNF169, HBP1, ZNF613, THAP10, NKX3-2, TTF1, TMF1, NEUROG1, ZNF679, ISX, THAP12, ZNF143, SREBF1, SMAD9, TBX18, E2F4, KIAA1549, SIM1, ZNF705B, ZNF548, HOXB5, CDX2, ZNF770, EMX2, ZFHX2, SP7, SP4, TGIF2LX, ZNF543, E2F6, TCF21, ZNF574, LHX9, ATMIN, ZNF610, PITX3, NKX2-6, ZNF524, FOXC2, SPZ1, CLOCK, MYNN, DLX3, MNX1, ZSCAN18, POU3F2, ZBTB39, ZBTB40, SOX12, ZNF525, MBD3, ZNF479, ZNF787, ZNF670, ZNF226, ZNF205, PPARD, BCL11B, ZNF473, ZNF595, ZNF140, ZNF680, ZNF300, NR1I3, SMARCA1, ZNF189, CDC5L, ZNF195, ZNF180, ATF5, ZNF594, ZNF565, TFE3, ZIC3, ZFP3, ZNF724, GATAD1, FOXF1, ZNF575, LHX3, MIER3, BATF, SALL4, TBR1, ZFP30, CASZ1, HES5, ZSCAN32, PATZ1, ZNF691, ATF6, HOXB1, NKX2-2, ZBED1, USF2, ZNF69, ZNF723, AIRE, MIS18BP1, NCOR2, KLF14, CREB3, KLF1, GCM2, ZBTB47, OTP, ZNF141, ZNF718, ZNF850, FOXP4, ZNF519, ZNF695, ZNF544, UBTFL1, ZBTB37, ZNF184, ZNF584, PAX8, ETV1, E2F2, GATA4, ZFP69B, ZNF423, ZNF740, YBX3, HOXC13, FOXA2, STAT2, ZNF25, DLX4, ZNF398, KLF13, ZHX2, ZNF202, MYT1, TFAP2D, TFDP2, WT1, DLX6, ZNF230, MLX, ZNF343, RCOR1, SETDB1, PRDM9, SPIB, ZNF175, EMX1, ZBTB11, GATAD2B, ZNF563, BARX2, ZNF580, MSX1, ZNF257, ATF7, KLF11, ZNF16, ARX, SAMD11, RAX, FOXD4L5, KLF10, ZNF382, ZNF512B, ZNF17, BCLAF1, ZNF653, ZNF865, FOXG1, MLXIPL, HMGB4, ZNF487, ZNF672, VAX2, ZNF571, ZNF157, REST, ZNF132, ZXDA, ZNF676, WIZ, DLX1, ZBTB21, SMAD2, ZNF174, SIM2, TBX20, TLX2, ZNF792, HIVEP1, LRRFIP1, DUXB, CSRNP1, FOXB2, SRF, ZBTB41, PHOX2A, E4F1, ID3, ZNF419, GTF2IRD2, ZNF235, CENPT, ZNF461, ZBTB10, TCF3, ADNP2, ZFPM2, HIVEP2, DMRT3, ZNF512, RXRG, IRF5, BMAL1, THRA, CENPX, BHLHE22, PRRX1, TERB1, BACH1, NHLH1, NFIA, FOXJ2, NR6A1, ZFP28, FOXR2, ATF6B, ZNF783, MYRF, INSM2, HHEX, ZNF624, ZNF268, NFATC2, TULP1, HMGB3, EPAS1, ZNF808, FOXI2, OTX2, SUB1, ATF2, ZNF883, FOXO6, KLF16, ZNF30, NANOGNB, BARX1, ZNF727, DMRTC2, ZNF667, SMARCAL1, ZNF629, AR, OSR1, ZNF664, GSC, ZSCAN22, HOXA2, ZNF275, TAX1BP1, HOXA5, ANHX, MEIS3, POU3F1, SHOX2, LEF1, FOXH1, SOX8, ZNF556, ZNF33B, NFIL3, PBX4, ZNF470, JUNB, EN2, SMARCC2, TOX, ZSCAN26, GATAD2A, CARHSP1, BAZ2A, FOXK2, POU2F1, GATA2, ID1, POU4F1, NR1H3, HOXA3, BHLHA9, ZNF597, SOX13, EN1, NR0B2, SNAI1, ZNF551, CENPA, ZBTB42, MAFG, HOXD8, CSDC2, ZNF66, ZNF777, NFATC3, ZFP82, ZNF286A, GBX2, ZNF420, DMBX1, ZKSCAN4, ZNF302, MEF2A, ID2, ZNF182, NANOGP8, HES1, ZFP42, HLX, AFF1, FOXK1, GTF2IRD2B, ZNF45, ZNF579, ONECUT2, POU6F2, ZNF605, HIVEP3, ZHX1, ZNF860, SOHLH2, ZNF333, ELF5, PRDM12, GSC2, ZNF93, ZNF875, MYRFL, YBX1, PRDM5, ZNF557, MTA1, KLF9, BACH2, ESR1, ARID3A, ZNF233, IRX4, ZBTB16, FOSL1, ZNF445, ARNT, ZNF546, TEAD3, CEBPB, SMAD7, ZNF704, ZNF229, ELF3, ZNF829, ZNF746, EBF3, PLSCR1, ZNF763, ELK1, KMT2C, ZNF43, NFATC1, ZNF816, SMAD5, POU2F2, ZNF682, ZNF24, BATF2, ZKSCAN5, CAMTA1, ZNF611, MZF1, ZNF397, HESX1, FOS, VENTX, HOXB4, UNCX, ZNF79, SREBF2, NR1H4, HOXB7, FAM170A, ERF, ZNF133, ZNF700, ZNF609, ZNF75D, ATOH7, ZNF570, ZNF677, ELK4, ZNF394, GRHL3, THAP4, MYT1L, ZNF12, MITF, E2F1, ZNF721, ASCL3, ZNF747, NFRKB, SOX1, ZNF559-ZNF177, ZBTB49, MTA3, ARNT2, WDHD1, ZNF626, SMAD6, ZNF486, ZNF160, CDIP1, LHX6, ZNF331, SETDB2, POU6F1, ZSCAN4, ZNF85, ZNF705D, ZNF468, BCL6B, ZNF460, ZNF304, CEBPE, PROP1, KRABD5, ZNF480, ZNF436, ZNF558, ZNF764, RFXANK, NR1H2, CREBL2, HOXC9, ZNF827, NKX3-1, ETV3L, ZNF425, NKX1-1, TOX4, ZNFX1, TP63, GMEB1, HOXC5, ZNF500, RLF, GTF3A, ZBTB6, GON4L, HMG20A, GATA3, JARID2, ZNF841, MEF2B, HAND1, MAX, FOXA1, BATF3, HOXD10, ZNF540, ZBED2, TCFL5, AEBP2, RFX2, SOX6, OLIG2, BNC1, ZNF501, CAPN15, PBRM1, ETV3, SIX1, LIN28A, HMGA1, BMAL2, KLF4, ZNF396, ZNF596, HNF4A, BARHL2, ZNF655, ZNF880, HSFX1, HOXA6, NR1D2, BHLHE41, ZNF513, ZNF675, ZNF444, ZNF707, ZNF2, MYCL, TBX5, HES7, ZNF224, ZNF729, GTF2I, ZNF454, KLF7, SOX4, ZNF568, LHX4, CEBPZ, NKX2-5, TWIST1, ZHX3, ZNF521, CREB3L3, MYSM1, DMRTC1, NKX2-4, CREB5, ZNF805, ZBTB17, MSGN1, ZNF277, PURB, EGR1, ZNF282, STAT3, RORB, NEUROD4, ZNF836, TOX3, HOXA4, RFX5, ZNF385B, ZNF471, ZSCAN23, SEBOX, ZNF701, ZNF625, ZFP36L2, ZSCAN5A, TBX1, HOXB9, ZNF239, SOX17, NHLH2, ZNF484, ZMIZ1, NPAS2, ZNF620, NKX2-3, KLF17, MNT, ZFX, ZBTB44, SOX15, FEV, CREB1, ZNF530, ZNF234, DBP, SMAD4, MAF1, ZNF416, ZEB2, ZNF790, PTF1A, ZNF771, HSFX3, TBX6, NR2C2, ZNF623, ZFHX4, TSC22D3, ATOH8, FOXN1, ZNF879, ZNF354C, ZNF335, TAL2, SNAI3, ZNF587B, MYF5, IRX2, VDR, RBPJL, ZNF711, ZFP14, FOXI1, ZNF337, PURG, PAX5, SALL3, TBX10, TFDP3, ZNF517, ZNF586, ZNF273, ZNF426, TBX2, L3MBTL1, TCF7L1, MYCN, ZNF395, ZXDB, NR4A3, NOTO, TRPS1, LBX1, ZNF404, HAND2, ZNF274, ZNF550, THAP6, ZNF660, ELF4, ZNF687, KLF18, SMARCE1, PITX2, ZNF622, MIER1, POU5F1, ETV7, LHX8, TCF4, ZNF367, TBX15, THAP2, HMX2, ZNF430, ZSCAN30, ZBTB22, ZNF181, L3MBTL3, TCF15, MAFK, STAT6, THAP11, PGR, CBFB, ZNF503, RELB, HMGXB4, RBAK, THYN1, TADA2B, KLF2, CNBP, ZKSCAN7, TERF2, GRHL2, ZNF696, NFAT5, OLIG1, ISL1, HOXD1, ZNF497, MAZ, GMEB2, TCF23, PRDM2, FOXN2, FEZF2, DMRTA2, YBX2, ZBTB25, ZNF776, FOXP1, VEZF1, ZNF658, NEUROG2, ZBTB33, SON, MSC, IRF7, ZNF354A, MYB, ZNF780B, ZFP41, FOXJ1, GBX1, SLC2A4RG, OLIG3, ZSCAN1, BLZF1, ZNF227, ZNF366, ZNF772, NR2F1, FEZF1, ZFP36L1, DPRX, JDP2, ZNF211, FOXN4, SNAI2, ZNF283, ZNF578, TFAM, HOXA9, RHOXF1, ASCL2, ZNF267, HES3, ZNF621, ZSCAN5B, DUXA, ZNF324, DBX2, RHOXF2B, ZNF683, ZNF514, RREB1, SOX7, ZNF730, ETV6, HSF2, ZNF726, HNF1B, ZNF439, USF1, NFYC, HNF4G, FOXR1, XPA, ZFP69, ZNF236, PRDM4, FOXE3, TAL1, THRB, ZNF37A, ZBTB5, ZBTB7A, POU1F1, ZBTB14, AHCTF1, HOMEZ, ZNF28, EVX2, LEUTX, E2F8, NFATC4, EHF, NKX6-2, ARID1A, PRDM6, CUX2, ZNF614, ZNF649, ZNF32, ZNF708, SMARCC1, NR1I2, ZNF765, PLAG1, ZNF552, GCM1, ZNF534, ATF3, POU5F2, HOXC6, SMAD3, ZNF559, ZFP64, ZNF852, ZNF319, RFX7, TWIST2, HSFX4, ZNF671, MAFB, ZNF576, MSX2, ZSCAN5C, NANOG, ZIC2, ZKSCAN1, FOXP2, NR2F6, TBX21, ZNF134, ELF2, GABPB2, RXRB, FERD3L, HES2, CREB3L2, ZNF391, ZNF511, ZNF845, SP8, NR5A2, ZFP92, RXRA, REL, ZNF554, FOXN3, IRX5, MXI1, ZNF213, ZNF799, ZNF485, ISL2, SOX21, ZNF581, ZNF582, ZNF492, ZNF407, HOXD12, PIAS3, GPBP1L1, ZNF835, EGR2, ZNF536, USF3, TBX19, GLIS2, ZKSCAN2, DNAJC2, ZNF775, ZNF789, ZFP37, GLI2, ZNF256, NFE2L3, ZSCAN20, ZNF541, ZNF518B, ZNF585A, PRDM16, SIX5, ZNF121, RORA, PHTF1, SP100, GCFC2, GSX2, CSRNP2, ZNF528, ZNF99, ZNF263, FOXL1, PITX1, PREB, RARB, FOXD4L1, KLF15, SETBP1, SP6, ZNF706, ZNF793, MKX, ZIC5, ZNF334, CTCFL, ZBTB12, ZNF630, ZBTB4, ZIC4, PMS1, ZFP91, TFCP2L1, ZNF80, THAP7, PDX1, HOXD13, ZNF441, ZNF34, ZNF296, ZNF813, ZBTB8A, IRF4, SOX11, ZNF33A, MESP2, CREBZF, JUND, ZNF146, ST18, TRERF1, FOSB, HOPX, HMGB1, ZEB1, HDX, ZNF496, ZBED6, ZNF766, ALX3, RARG, CRX, ZNF3, ZNF844, ZNF846, TGIF2LY, NEUROD1, PROX2, SP110, ZNF681, ZFP57, NR2E3, ZNF214, ZNF292, ESRRB, GRHL1, ZNF385A, NEUROD2, FOXP3, DMRTA1, ZNF135, REPIN1, ZSCAN12, SPI1, POU4F2, ZNF774, TEAD4, PPARG, MAFA, PRDM1, UBTF, SATB2, ZNF91, BHLHE40, ZNF285, IRF9, ANKRD30A, CREBRF, RARA, SP2, AFF2, ZNF488, ZKSCAN3, ETS1, MGA, RFX8, ZBTB7C, OTX1, ESRRA, PRDM15, TEF, SP3, ZNF669, ZNF92, PAXBP1, SFPQ, SP140, TEAD1, HSFY2, ZNF264, NR5A1, BHLHE23, ZMIZ2, TFEB, NFYA, PRRX2, ETV5, GATA6, ZNF562, ZNF665, ZNF837, FIZ1, HIF1A, ZNF467, ZNF418, PHOX2B, DMRT2, LTF, ZNF254, ZNF280C, FOXI3, L3MBTL4, ZNF433, MYOD1, FOXJ3, HIC1, CPEB1, ZNF785, ZNF648, FOXD1, ZNF583, PIAS4, MTA2, ZNF248, ZNF782, ZFHX3, BBX, ZNF606, ZFPM1, TLX1, ZNF350, FOXO4, FOXL2, ZNF449, HOXB3, TP53, CIZ1, ZIK1, ZNF142, ZNF735, ZNF644, ZNF222, VAX1, ZSCAN31, ZNF532, NPAS1, TEAD2, HIC2, MXD4, STAT4, FOXD4L6, HOXC11, ZNF560, GTF2IRD1, E2F3, ZNF547, MAF, IRX6, SATB1, ZNF791, ZNF26, THAP9, ZNF18, ETS2, RERE, MEOX1, PRDM10, ZNF322, NKRF, ZNF200, ONECUT3, TFCP2, PROX1, NR4A2, ZNF219, ZNF490, HSFY1, ZNF577, ZBED3, ZBED5, ZNF74, ZSCAN10, SOHLH1, XBP1, NPAS3, HOXD3, SOX14, DMRTB1, INSM1, LRRFIP2, ZNF316, SOX5, ZNF287, ZNF281, TFAP2C, IRF8, ZNF750, ZBTB45, ZBTB2, ZBED4, ZNF692, THAP5, ZNF469, SPIC, OSR2, ZNF177, ZNF77, NRF1, ZNF561, ARID1B, EBF2, NFIB, ZNF341, AKNA, NKX2-8, ZNF76, NR2C1, RCOR3, TBX4, THAP1, DMRTC1B, SIX4, ZNF408, AHR, ZFP62, TFAP2A, EOMES, HSFX2, ZNF784, HMBOX1, ZSCAN16, MYF6, LBX2, FOXD4L3, ASCL1, ZNF280D, IKZF4, ZNF566, ZNF48, ZNF507, ZNF362, FOXS1, ZBTB48, PAX3, SP140L, NEUROD6, MTF1, IRF2, MBD4, ZBTB32, RUNX3, HOXA7, ETV2, ZNF44, PLEK, NR3C1, SIX2, CCDC169-SOHLH2, ZNF329, EGR3, PRDM13, RFX1, NR4A1, RFX6, TCF24, ZIC1, DDIT3, TSHZ3, SOX30, ZNF280B, ZNF483, CUX1, POU3F3, ZBTB38, GABPA, ZNF19, ZSCAN2, HMGXB3, TFEC, SPDEF, KLF3, CTCF, STAT5B, NFE2L1, POU5F1B, FOXQ1, ARID4A, TFAP2B, ZNF70, SSRP1, ZNF462, HOXD11, ZNF823, ZNF821, TULP2, MYBL1, MEIS2, THAP8, ZNF221, ZNF417, DNAJC1, ZBTB46, RFX3, CPHXL, NKX1-2, MAEL, ZNF197, IKZF3, ARID3C, FOXO1, ZNF831, SCRT2, ALX4, VSX1, NPAS4, ZBTB3, NKX6-1, FOXA3, CSRNP3, TSC22D2, FOXD4, ZNF527, EBF1, HOXD9, HELT, GFI1B, ZNF266, LHX2, MXD1, HIF3A, RBPJ, SOX18, ZBTB35, GSX1, CEBPA, MEF2C, ZNF90, HEY2, IKZF5, ZBTB34, ZNF555, FOXD3, BHLHA15, MEOX2, ZNF678, ZNF713, PARP12, ZNF618, CAMTA2, RFX4, PAX2, ZNF710, ZNF232, PIAS1, ZNF83, RHOXF2, ZSCAN21, SCRT1, AFF4, CREB3L1, ZNF674, ZNF569, POU4F3, LIN28B, ZNF20, EBF4, GABPB1, MEF2D, FOXC1, RUNX1, ZNF699, ZNF318, PHB1, ZNF773, ZNF768, NR3C2, NOBOX, NCOR1, ZFP2, GLI3, HOXB2, GFI1, NKX2-1, GATA5, ZNF697, GLIS1, ZFP1, TBXT, ZNF585B, SOX2, RUNX2, ZNF260, HES6, FOXD2, ZNF891, TCF7L2, ZNF14, ZNF878, ZNF652, ZNF705G, ZNF347, NR2F2, KLF12, ALX1, SOX9, FOXO3, TFDP1, ZNF101, NCOA1, ZNF124, TFAP2E, STAT5A, ZNF429, JAZF1, ZNF619, ZNF684, ZNF432, HOXA11, KLF8, NFKB1, ZSCAN29, DRGX, ZNF646, ZBTB26, ZNF510, VSX2, ZNF493, ZFTA, ZNF446, ZBTB24, LHX1, ZKSCAN8, ZIM2, PAX4, ZNF98, HOXA1, ZNF223, ZNF688, ZNF384, ZBTB43, ZNF155, ZNF853, TLX3, HLF, TUB, PAX7, NFIX, ZBTB18, PKNOX1, ZNF641, MECOM, ERG, RORC, NRL, ID4, IKZF2, ZNF761, TSHZ1, ARID5A, CREB3L4, ZNF326, DLX2, MAFF, ARID4B, PBX3, ZNF814, ZNF207, POU3F4, HOXB13, TGIF2, HINFP, TBX3, ZNF749, MESP1, DBX1, CIC, MEIS1, HMG20B, ZNF358, PLAGL2, UBP1, ZNF786, RAG1, ZBTB8B, ESX1, BARHL1, NEUROG3, FIGLA, ZNF22, HOXA10, CEBPG, TFAP4, NFE2, IRX3, ZNF383, IRF3, THAP3, ZGLP1, ZNF717, MIXL1, TCF12, STAT1, ZSCAN25, MEIOSIN, PPARA, HMX1, PLAGL1, ZNF599, OVOL2, ZSCAN9, BSX, ZNF589, PRDM14, ZNF639, NFYB, EVX1, ZBTB20, FOXF2, LCOR, ZNF736, NFX1, FOSL2, NME2, ZFP90, TOX2, LMX1B, ARID3B, HSF4, ELK3, ZNF324B, OVOL3, PURA, ZXDC, SIX3, HMGB2, PBX2, ZNF165, ZNF71, ZNF35, ZNF138, NFKB2, TULP3, HOXB8, ZNF280A, ETV4, LYL1, ASCL5, ZNF84, ZNF526, NR0B1, ZNF564, ZNF410, BNC2, MLXIP, ZNF716, ARID5B, ZNF345, NFXL1, ZNF549, GLI4, HOXD4, TCF19, ZNF518A, ZBTB1, SOX3, FOXM1, CREM, E2F5, CDX4, BORCS8-MEF2B, MIDEAS, TSC22D4, SMAD1, TCF25, ASCL4, CENPS, ZNF608, KLF5, ZNF8, ZNF728, DLX5, ZNF251, ZNF320, ZNF41, ZNF800, ZNF668, GLMP, HOXC10, MYC, LHX5, PRDM8, NR1D1, ZIM3, IRX1, ESR2, DMRT1, LITAF, MECP2, HSF5, HEY1, TBX22, ZNF440, ZNF208, ZNF442, SALL1, IRF1, TCF7, ZNF212, PAX6, ZNF354B, PIAS2, DMTF1, AFF3, ZNF615, RELA, HOXA13, HOXC4, ZNF654, GATA1, ZNF215, ZNF778, SRY, TFB1M, HNF1A, ZNF100, ZNF107, ZNF888, ZNF628, ZNF616, KLF6, ZNF600, PKNOX2, ZNF311, ATOH1, GLIS3, NSD2, SCX, RCOR2, ZBTB7B, HOXC8, ZNF431, SOX10, NKX6-3, ZNF225, ZNF689, DUX4, POU2F3, KHSRP, ZFAT, ZNF502, HSF1, ZNF737, ZNF572, TADA2A, TGIF1, HOXC12, ZNF250, ZNF57, FOXB1, MBD1, TSC22D1, ZNF276, DACH1, TET2, ZNF136, ZNF662, ZGPAT, ZNF732, RBCK1, ARGFX, ZNF709, ESRRG, ZNF529, MYEF2, NFIC, MBD2, ZNF705A, SNAPC4, MYOG, ZNF23, PEG3, TULP4, TP73, BCL6, ZFY, ZNF438, ZNF154, ONECUT1, DEAF1, ZNF114, BCL11A, ZNF10, HMX3, ZNF75A, SP5, E2F7, MLLT10, ZNF592, ATF1, EGR4, SHOX, ZNF317, CEBPD, ZNF506, CARF, ZNF217, ZNF587, ATF4, ZNF81, ARID2, DACH2, ZNF780A, ZNF516, NR2E1, ZNF491, YY1, FOXD4L4, ZNF7, ZNF714, PRDM11, HMGA2, CCDC88A, MYBL2, AHRR, MXD3, LCORL, ZNF414, CSDE1, GZF1, ZNF148, HOXB6, YY2, TPRX1, JUN, LYAR, NFE2L2, SIX6, GPBP1, SP1, OVOL1, HES4, ZNF253, ZNF117, HEYL, ZNF607, GLI1, ZNF415, IRF6, SALL2, IKZF1, RAX2, BAZ2B, ZNF112, FLI1, FOXE1, ZNF573, TERF1, ZNF284, ZNF567, ZNF443, ADNP, CDX1, ELF1, TSHZ2, CC2D1A, PBX1, LMX1A, SP9, PAX9, PAX1, YEATS4
Column: develop-151-202778-TableS3.xlsx-TFs_from_HumanTFDB-Gene_Symbol

Paper: PMC11556314 (part 1 of 2)
